Gene lists read by software from the paper's tables and supplementary files (Rummagene). Names were converted to human gene symbols, whatever the organism studied; row order is not kept.

Genes (13): AQP1 AQP10 AQP11 AQP12A AQP2 AQP3 AQP4 AQP5 AQP6 AQP7 AQP8 AQP9 MIP
Column: mmc1.pdf-1-Orthogroup

Paper: PMC12496175
